Paper: PMC12480539
Gene lists read by software from the paper's tables and supplementary files (Rummagene). Names were converted to human gene symbols, whatever the organism studied; row order is not kept.

Column: 41416_2025_3103_MOESM1_ESM.pdf-0-genes; 41416_2025_3103_MOESM1_ESM.pdf-2-Unnamed_0
Genes (18): SMAD4, PIK3CA, GNAS, CTNNB1, RNF43, B2M, ARID1A, SMAD3, SOX9, NRAS, ATM, PTEN, TP53, KRAS, BRAF, SMAD2, APC, FBXW7
